Source: Rummagene, which extracts columns of genes from supplementary tables. Genes are given as human symbols even where the study used another organism, and not in the table's order.

Genes (14): BTLA, CD226, CD28, CD96, CTLA4, HAVCR1, NECTIN2, PVR, PVRIG, TIGIT, TIMD4, TNFRSF4, TNFSF14, VSIR
Column: fimmu-16-1499663.nxml-Table_1-Protein

Paper: PMC12066663
